Paper: PMC12124685
Gene lists read by software from the paper's tables and supplementary files (Rummagene). Names were converted to human gene symbols, whatever the organism studied; row order is not kept.

Column: main.nxml-Table_2-Gene
Genes (20): PRNP, ZRANB1, EZH2, YWHAZ, HSPA5, BRD4, ESR2, CFTR, KRAS, HSPA8, HSP90AA1, RAF1, TP53, TGOLN2, SOX2, MYC, CUL3, APP, H4C1, ESR1

Column: main.nxml-Table_3-Gene
Genes (20): MYC, NR2C2, MYCN, HSPA5, APP, TP53, ESR2, YWHAZ, PARP1, BRD4, EZH2, HSP90AA1, H4C1, FBXW7, KRAS, HSPA8, ESR1, SOX2, RAF1, NPM1

Column: main.nxml-Table_4-Gene
Genes (20): YWHAQ, PARP1, HSPA5, HNRNPU, ZRANB1, YWHAZ, EGLN3, EZH2, CUL1, HSPA8, KRAS, RAC1, HSP90AA1, GSK3B, BRD4, PRNP, TGOLN2, NPM1, CSNK2A1, HSPD1

Column: main.nxml-Table_5-Gene
Genes (20): HSPA5, APP, PARP1, MYC, FBXW7, YWHAZ, RAC1, ESR1, HNRNPU, YWHAQ, ZRANB1, TP53, CFTR, HSPD1, HSPA8, NPM1, HSP90AA1, CUL3, KRAS, RAF1
